Paper: PMC4828635
Gene lists read by software from the paper's tables and supplementary files (Rummagene). Names were converted to human gene symbols, whatever the organism studied; row order is not kept.

Column: srep23978-s1.xls-Sheet1-Gene_Name
Caption: Supplementary Information
Genes (510): A2M, AARS1, ABCG2, ACAT1, ACAT2, ACLY, ACTG1, ACTN4, ACTR1A, ACTR3, ADAM10, ADGRG6, AGRN, AHCY, AHSG, AKAP13, ALDH16A1, ALDOA, ALPI, ALPL, ALPP, ANXA11, ANXA2, ANXA4, ANXA5, ANXA6, ANXA7, AP2B1, APOA1, APOB, APP, ARCN1, ARF1, ARF4, ARHGDIA, ARPC4, ASS1, ATIC, ATP1A1, ATP1B1, ATP1B3, ATP2B1, ATP2B3, ATP5F1B, ATP6AP2, B2M, B4GALT1, BAG2, BASP1, BBS10, BMP2, BSG, BTF3, C3, CACYBP, CAND1, CAP1, CAPNS1, CAPZB, CBS, CCN1, CCT2, CCT3, CCT4, CCT5, CCT6A, CCT7, CCT8, CD276, CD44, CD55, CD59, CD81, CD9, CDC37, CDC42, CEMIP2, CFL1, CKB, CLIC1, CLIC4, CLTC, CLU, CNP, CNTRL, COL12A1, COL15A1, COL18A1, COL4A1, COL4A2, COL5A1, COL7A1, COPG1, CPNE3, CPS1, CSE1L, CSTB, CTH, CTSA, CTSC, CTSD, CXADR, CXCR4, CYRIB, DDAH1, DDX17, DDX21, DDX39B, DERA, DHX15, DKK1, DNAH2, DNAJB11, DNM1L, DSG2, DSTN, DYNC1H1, ECHDC1, EDIL3, EEF1A1, EEF1A2, EEF1D, EEF1E1, EEF1G, EEF2, EFEMP1, EFTUD2, EGFR, EHD1, EIF2S3, EIF3A, EIF3B, EIF3C, EIF3E, EIF3F, EIF3H, EIF3I, EIF3L, EIF3M, EIF4A1, EIF4A3, EIF4E, EIF5A, ENG, ENO1, EPPK1, EPRS1, ETF1, EZR, F11R, FASN, FBLN1, FDPS, FKBP4, FLNA, FLNB, FLVCR1, FSCN1, FSTL3, FTH1, FTL, FUCA2, G6PD, GANAB, GAPDH, GBA1, GDF15, GDI2, GNA11, GNA13, GNAI2, GNAI3, GNAS, GNB1, GNB2, GNB4, GNG12, GOLGA7, GPI, GSC2, GSTM3, H2AC1, H2AC18, H2AC21, H2AC4, H2AC7, H2AZ2, H2BC3, H3C15, H4C1, HBA1, HBB, HEXB, HINT1, HLA-A, HLA-B, HLA-C, HMGCR, HNRNPA1, HNRNPA2B1, HNRNPC, HNRNPK, HNRNPU, HRNR, HSP90AA1, HSP90AB1, HSP90B1, HSPA1A, HSPA4, HSPA5, HSPA8, HSPA9, HSPD1, HSPE1, HSPG2, HTRA1, IARS1, IDH1, IDI1, IFI30, IGSF8, ILF2, IPO5, IPO7, IQGAP1, ITGAV, ITGB1, ITGB5, ITIH2, ITIH4, JUP, KPNA2, KPNA6, KPNB1, KRT1, KRT10, KRT14, KRT16, KRT18, KRT2, KRT5, KRT6A, KRT8, KRT9, KRTAP5-1, L1CAM, LAMA5, LAMB1, LAMB2, LAMC1, LARS1, LDHA, LDHB, LDLR, LGALS1, LGALS3BP, LMNA, LOXL2, LPL, LTF, MACROH2A1, MCAM, MDH1, MET, MFGE8, MIF, MPZL1, MSLN, MSN, MTHFD1, MVP, MYH9, MYL6, MYO1C, NACA, NAP1L1, NDRG3, NHERF1, NIBAN2, NME1, NME2, NPEPPS, NPM1, NPTX1, NRAS, NUCB1, NUCLEOLIN, NUMA1, PAICS, PAM, PARK7, PARP1, PCBP1, PCBP2, PCNA, PCSK9, PDCD6, PDCD6IP, PDIA6, PDLIM1, PDXK, PEBP1, PFN1, PGAM1, PGD, PGK1, PHGDH, PICALM, PKM, PLCE1, PLEC, PLOD1, PLS3, PLXNB2, PPA1, PPIA, PPP1CB, PPP2CA, PPP2R1A, PRDX1, PRDX2, PRDX5, PRDX6, PRPS1, PRSS23, PRSS56, PSAP, PSAT1, PSMA2, PSMA3, PSMA5, PSMA6, PSMB6, PSMC3, PSME1, PSME2, PSPH, PTBP1, PTGFRN, PTP4A1, PTPRD, PTPRF, PVR, PXDN, RAB10, RAB11A, RAB1A, RAB35, RAB5C, RAB7A, RAB8A, RAC1, RACK1, RALA, RAN, RANBP1, RAP1B, RBMX, RDX, RHOA, RHOB, RHOG, RP2, RPL10A, RPL12, RPL14, RPL24, RPL26, RPL27, RPL27A, RPL30, RPL4, RPL5, RPL7A, RPL8, RPLP0, RPLP2, RPS11, RPS12, RPS14, RPS16, RPS17, RPS18, RPS19, RPS20, RPS26, RPS28, RPS3, RPS3A, RPS4X, RPS8, RPSA, RRAS2, RTN2, RUVBL1, S100A10, S100A11, S100A4, S100A6, SACS, SARNP, SCAMP3, SCARB1, SDCBP, SEC22B, SEC31A, SEMA3B, SERBP1, SF3B1, SF3B3, SFN, SFPQ, SHMT2, SIL1, SLC12A2, SLC16A1, SLC16A3, SLC1A3, SLC1A5, SLC29A1, SLC2A1, SLC2A3, SLC30A1, SLC38A1, SLC38A2, SLC38A5, SLC39A10, SLC39A14, SLC39A6, SLC3A2, SLC43A3, SLC44A1, SLC44A2, SLC5A6, SLC7A1, SLC7A5, SLC7A6, SMARCA4, SMOC1, SNRPD1, SNRPD2, SNRPD3, SNRPE, SNRPN, SOD1, SORD, SPTBN1, SQSTM1, SRP68, SRSF1, SSBP1, ST13, STC2, STIP1, STMN1, STOM, STRAP, SVEP1, SYNCRIP, TAGLN2, TARS1, TCP1, TENM3, TFRC, THBS1, TIMP1, TKT, TLN1, TNFSF9, TNPO1, TOP1, TOR1B, TPD52L2, TPI1, TPM3, TPM4, TPR, TSPAN4, TTYH3, TUBA1B, TUBB, TUBB4B, TUBB6, TXN, U2AF2, UBA1, UBA52, UBE2N, USO1, USP14, VARS1, VAT1, VCL, VCP, VIM, VPS35, VTN, WARS1, WFDC1, XPO1, XRCC5, XRCC6, YBX1, YES1, YWHAE, YWHAG, YWHAQ, YWHAZ, ZDHHC5, ZYX
